Paper: PMC3661464
Source: Rummagene, which extracts columns of genes from supplementary tables. Genes are given as human symbols even where the study used another organism, and not in the table's order.

Column: pone.0064873.s009.pdf-0-Unnamed_0
Caption: **Table S1**  Complete list of genes identified by functional yeast survival screening of cDNA libraries derived from a melanoma metastasis, leukemia samples and glioblastomas.(PDF)  Click here for additional data file
Genes (49): CCNH, CHMP5, BPGM, B2M, CXCL10, TMA7, ACSL4, BMI1, BBX, CDK6, CYBB, CCNC, COQ5, COPB1, ZNG1B, VXN, CNIH1, ATRX, CNOT8, ARL5A, ATP1A2, CTNNB1, ATP5F1E, CAPZA2, ANXA1, CLIC4, CCN1, DAD1, CALM2, CCN2, COL1A1, C11orf58, ARHGAP21, ATP5MC3, COL4A1, TCIM, OSTC, CA1, STMP1, BDP1, CAPN2, BCAS2, CALU, BNIP3L, ATAD2, COL3A1, ARGLU1, CCNL1, SMIM19

Column: pone.0064873.s009.pdf-1-MPHOSPH6
Genes (57): PRSS23, AIMP1, NDUFC1, OMG, NFIA, RAP1GDS1, NUP107, RCN2, MSMO1, SCML1, RGS2, OAT, NUDT21, REXO2, RIOK2, MRPL13, PGK1, NR3C1, PPP1CC, PLSCR1, PPP2CA, OAF, SCAMP1, RPL15, RHOA, SEC24D, NT5C3A, PMP2, PDZD8, PRRC1, PGRMC1, RGS5, SDHD, HACD3, PDK4, NUDT5, NDUFB5, PRNP, NAP1L1, PMP22, POLR3A, PSAT1, MRPL39, SBDS, PLPP3, RNPC3, NR2C2, RAP2A, PPA1, PAICS, NAMPT, RAB11A, PJA2, RPL4, SELENOT, PRDX3, PMS1

Column: pone.0064873.s009.pdf-2-SFRP2
Genes (37): SPPL3, ZCCHC10, SLC38A2, TAF2, SPP1, SUCLA2, SRP14, TMEM50A, SSR1, ZDHHC17, SEC62, SGK1, SNX6, ZSWIM6, UBE2V1, UBE2V2, VPS29, SARAF, SRSF11, SNRPB2, UFM1, TGFBR2, GGNBP2, USO1, UBE2D1, VPS37A, TBC1D7, SPCS2, SPTBN1, SNAP25, TUT4, TMEM165, DCAF7, STEAP1, THUMPD1, SLC39A6, STAM2
